Source: Rummagene, which extracts columns of genes from supplementary tables. Genes are given as human symbols even where the study used another organism, and not in the table's order.

Genes (132): ABCB7, ACSL4, ADGRG2, AFF2, AMER1, ANOS1, APOO, AR, ARHGAP36, ARHGEF9, ARSD, ARSH, ATG4A, ATP6AP2, ATP7A, ATRX, AWAT1, CASK, CD99L2, CDKL5, CLCN4, CLCN5, CLTRN, COL4A5, COL4A6, CT47B1, CT83, CUL4B, DACH2, DOCK11, DYNLT3, EFHC2, EGFL6, ELF4, ELK1, EMD, ENOX2, FAM3A, FRMD7, FRMPD3, FRMPD4, FUNDC2, GK, GLRA2, GPC3, GPR101, GPR143, GRIA3, GUCY2F, GYG2, HDAC8, HMGB3, HPRT1, HTR2C, HUWE1, IGBP1, IGSF1, IL13RA1, IL1RAPL1, KLHL13, KLHL4, LAGE3, LAMP2, LAS1L, LHFPL1, MAOA, MAP3K15, MAP7D3, MBNL3, MECP2, MED14, MID1, MSL3, MTMR1, MTMR8, MXRA5, NBDY, NHS, NRK, NXT2, NYX, OPHN1, OPN1LW, PCDH19, PFKFB1, PHEX, PHKA1, PHKA2, PNPLA4, POLA1, PPEF1, PPP4R3C, PRKX, PRPS2, PUDP, RAB21, REPS2, RPS6KA3, SCML2, SHROOM2, SHROOM4, SLC25A43, SLC9A7, SMPX, SOWAHD, STK26, STS, SYTL5, TBC1D8B, TBL1X, TENM1, TFE3, THOC2, TIMM17B, TRAPPC2, TRPC5OS, TSC22D3, TSPAN7, UBA1, UTP14A, VBP1, WDR44, WNK3, XIAP, XPNPEP2, ZC3H12B, ZCCHC12, ZDHHC15, ZDHHC9, ZFX, ZNF75D, ZNF81
Column: 12864_2024_10812_MOESM3_ESM.xlsx-X-VEP_GENE

Genes (186): ABCB7, ADGRG2, AFF2, ALAS2, AMER1, AMMECR1, ANOS1, AP1S2, APEX2, APOO, APOOL, AR, ARHGAP36, ARHGEF6, ARHGEF9, ARL13A, ARMCX1, ARMCX3, ARMCX5, ARSD, ARSH, ARSL, ASB9, ATG4A, ATP6AP2, ATRX, BEX3, BRCC3, BRWD3, BTK, CASK, CD99, CDKL5, CHM, CHST7, CLCN5, CLTRN, CNKSR2, COL4A6, CT47B1, CT83, CTPS2, CUL4B, CYLC1, CYSLTR1, DACH2, DCX, DDX3X, DGKK, DOCK11, EDA, EIF1AX, ELK1, ENOX2, F8, FAM3A, FMR1, FRMD7, GABRA3, GATA1, GJB1, GK, GLA, GLRA2, GNL3L, GPC3, GPC4, GPR34, GRIA3, GRPR, GUCY2F, GYG2, HDAC8, HDX, HEPH, HMGN5, HPRT1, HTR2C, HUWE1, IGSF1, IL13RA1, IL13RA2, IL1RAPL1, IL1RAPL2, IQSEC2, JADE3, KDM6A, KLHL13, KLHL4, LAGE3, LAMP2, LANCL3, LHFPL1, LRCH2, MAGED1, MAMLD1, MAP3K15, MBNL3, MECP2, MED14, MID1, MTMR8, MXRA5, NBDY, NRK, NXT2, NYX, OCRL, OFD1, OPHN1, OTC, PABIR2, PAGE4, PCDH19, PDHA1, PFKFB1, PHEX, PHKA1, PHKA2, PIR, PNPLA4, POF1B, POLA1, PPEF1, PRKX, PRR32, PTCHD1, PUDP, RAB39B, RAB9B, RADX, REPS2, RPGR, RPS6KA3, RPS6KA6, SCML2, SEPTIN6, SH3KBP1, SHROOM2, SLC16A2, SLC25A43, SLC6A14, SLC9A7, SMPX, SRPX, SRPX2, STAG2, STS, SYTL4, SYTL5, TAB3, TAF7L, TASL, TBC1D8B, TBL1X, TENM1, TEX11, TFE3, TIMM17B, TLR7, TMEM164, TRPC5, TRPC5OS, TSC22D3, TSPAN7, UBA1, UBQLN2, VAMP7, VSIG1, VSIG4, WDR44, WNK3, WWC3, XG, XPNPEP2, YIPF6, ZC3H12B, ZCCHC13, ZDHHC15, ZDHHC9, ZMAT1, ZNF182, ZNF41, ZNF711, ZNF75D, ZNF81
Column: 12864_2024_10812_MOESM4_ESM.xlsx-X-VEP_GENE

Paper: PMC11440700
